Source: Rummagene, which extracts columns of genes from supplementary tables. Genes are given as human symbols even where the study used another organism, and not in the table's order.

Genes (16): AQP1 AQP4 ATP1A1 ATP1B1 ATP1B2 KCNA1 KCNA3 KCNA6 KCNJ13 SLC12A2 SLC12A4 SLC12A6 SLC12A7 SLC4A10 SLC4A2 SLC4A7
Column: v1.xml-Table_2-HUGO; v2.xml-Table_2-HUGO

Paper: PMC1890044
